Paper: PMC11571097
Source: Rummagene, which extracts columns of genes from supplementary tables. Genes are given as human symbols even where the study used another organism, and not in the table's order.

Column: IID3-12-e70072-s001.xlsx-Sheet1-The_overlap_of_DEGs_between_GSE15227_and_GSE147383
Genes (112): ADAMTS5 ANGPTL2 ANKRD9 AOC2 AP2S1 ARHGDIB ARL4D ASPH ATP5MC3 BDKRB1 BOC CA3 CA9 CCDC92 CCND1 CCND2 CEBPD CEBPG CHI3L1 CHST12 COL5A1 COL8A2 CRLF1 CYS1 DAB2 DBT DCHS1 DNAJC15 EFS EGR1 ELOVL7 EPDR1 F13A1 FBLN7 FLOT1 FNDC1 FOSB FRZB GABARAPL1 GALNT7 GPX8 GREM1 GSTP1 IDH2 IER2 IER3 IFITM2 IGFBP3 ITGA11 KIAA1549 KLF12 LGALS1 LOXL4 LRFN3 LRRC2 LRRN4CL LTBP3 MAGED1 MGP MPND MXRA5 MXRA7 MYG1 MYO10 NAGK NFKBIZ NIBAN2 NRN1 P3H2 PCSK5 PDGFC PHLDA3 PHPT1 PLA2G2A PLA2G4A PLAG1 PLOD1 PRG4 PROCR PSPH PXDN RUFY3 SCARA3 SGK1 SGO2 SLC14A1 SLC25A43 SLC26A2 SLC37A3 SLIT2 SLITRK4 SMAD6 SMOC1 SMOC2 SNN STEAP3 SULF2 TACSTD2 TBX15 TENT5C TM9SF1 TMEM31 TNFRSF19 TRIB3 TSPO TST UBE2E3 VKORC1 WNT5B ZFP64 ZNF423 ZNF665

Column: IID3-12-e70072-s004.xlsx-Sheet3-gene_name
Genes (111): ACTC1 ADAMTS5 AKR1B1 AKR1C1 AKR1C3 ANPEP ASPH B4GALT7 C1R C1S CCND1 CD1D CD63 CDH11 CLU COL15A1 COL1A1 COL1A2 COL3A1 COL4A1 COL4A2 CYP1B1 DPAGT1 DYNLL1 EBF1 EEF1D EFEMP1 EIF3I EMILIN1 ENPP2 FAT1 FAT4 FLYWCH2 FOXF2 FRZB FTL GADD45B GATA6 GLIS2 GREM1 GSTP1 HSD11B1 ID1 ID3 IER5 IFITM2 IGFBP1 IGFBP3 IRX3 LASP1 LDLR LHFPL2 LMO2 LPCAT3 LTBP1 LUM LYVE1 MAFB MAGED1 MANF MMP1 MMP13 MMP2 MMP9 MYD88 NDUFAF3 NQO1 OLFML2B PDGFRB PODXL POGLUT1 PSME1 PTGDS PTTG1IP RAB31 RAI14 REEP6 RERG RHOB RIN2 RPLP2 RPN1 RPN2 SERPINF1 SERPINI1 SGCE SGK1 SHISA2 SLC40A1 SOX13 SOX4 SPAG4 SPARC SPARCL1 SPON2 SPTSSB SSR4 SULF1 TCF4 TFPI TIMP1 TLR2 TMED7 TMEM17 TREM1 UGDH VCAM1 VEGFC YWHAB ZEB2 ZFP36L1

Column: IID3-12-e70072-s002.xlsx-Sheet1-Gene_name
Genes (77): ADAMTS5 ADGRL4 AKR1B1 AKR1C1 AKR1C3 ANPEP ASPH B4GALT7 C1R C1S CCND1 CD1D CD63 CDH11 CLU COL15A1 COL1A1 COL1A2 COL3A1 COL4A1 COL4A2 CYP1B1 DPAGT1 EBF1 EFEMP1 FAT1 FAT4 FTL GATA6 GREM1 GSTP1 HSD11B1 ID1 ID3 IGFBP1 IGFBP3 IRX3 LMO2 LTBP1 LUM MAFB MANF MMP1 MMP13 MMP2 MMP9 MYD88 NDUFAF3 NQO1 OLFML2B PDGFRB PODXL POGLUT1 PSME1 PTGDS RAI14 RIN2 RPN1 RPN2 SERPINF1 SGK1 SLC40A1 SOX4 SPARC SPARCL1 SSR4 SULF1 TCF4 TIMP1 TLR2 TREM1 UGDH VCAM1 VEGFC YWHAB ZEB2 ZFP36L1
